Paper: PMC11334786
Gene lists read by software from the paper's tables and supplementary files (Rummagene). Names were converted to human gene symbols, whatever the organism studied; row order is not kept.

Column: mmc1.pdf-8-A
Genes (10): ACOT9, ACSL5, ACTR8, CD36, ENPP6, ERMP1, FLT1, PNPLA2, TOP3A, USP45

Column: mmc1.pdf-9-Unnamed_0
Genes (8): EPG5, FLT4, HSDL2, MRE11, MSH3, PEX10, STARD10, TECPR1
